Paper: PMC3500578
Source: Rummagene, which extracts columns of genes from supplementary tables. Genes are given as human symbols even where the study used another organism, and not in the table's order.

Column: NIHMS386893-supplement-1.doc-4-Gene
Caption: isocitrate to α-KG in vitro, but did not gain the ability to produce 2-HG (**Supplementary Figure 1**)
Genes (15): CAVIN3, ENPP2, FHL2, FMOD, KCTD14, LOX, LRRC34, MDK, MT1M, RAB34, RBP1, RGS16, S100A9, SPAG17, TSHZ2

Column: NIHMS386893-supplement-2.xls-Cholangiocarcinomas-Unnamed_3
Caption: RAF1. We confirmed 8 of 19 somatic mutations (42%) as somatic by Sanger sequencing (**Supplementary Table 1**)
Genes (2185): AATF, ABCA1, ABCA5, ABCB4, ABCC1, ABCC4, ABCF1, ABCF2, ABCG2, ABHD15, ABHD4, ABHD6, ABI1, ABLIM1, ABLIM2, ABRACL, ABRAXAS1, ABTB2, ACAA1, ACACA, ACACB, ACADL, ACBD4, ACE, ACKR3, ACOT8, ACOXL, ACP5, ACP7, ACSF2, ACSL1, ACSL3, ACSL5, ACSS1, ACTB, ACTR3, ACVR1B, ADAM19, ADAM30, ADAMTS3, ADAMTSL2, ADAP1, ADAR, ADCK5, ADCY10, ADCY3, ADCY4, ADCY9, ADD3, ADGRA2, ADGRL2, ADM, ADORA2B, ADORA3, ADPRH, ADPRHL1, ADRB1, AFAP1, AFDN, AFF1, AGAP3, AGBL2, AGPAT2, AGR2, AGRN, AHCY, AHNAK, AHNAK2, AHRR, AIM2, AIP, AKAP11, AKAP13, AKAP19, AKAP5, AKAP8L, AKR7A3, ALAS1, ALDH1A3, ALDH1L1, ALDH7A1, ALDOA, ALKBH5, ALOX12, AMBRA1, AMIGO2, ANAPC4, ANGPT1, ANGPTL4, ANK1, ANKH, ANKLE1, ANKRD11, ANKRD26, ANKRD29, ANKRD37, ANKRD52, ANKRD53, ANKRD9, ANKS1B, ANO1, ANO10, ANO4, ANO7, ANO8, ANP32B, ANXA2, AOX1, AP3D1, APBB1IP, APC2, APCS, APOBEC3G, APOC1, APOL3, APOL6, APPL1, AQP4, AQP5, ARGLU1, ARHGAP20, ARHGAP22, ARHGAP24, ARHGAP29, ARHGAP30, ARHGAP35, ARHGAP40, ARHGAP44, ARHGAP45, ARHGDIB, ARHGEF11, ARHGEF17, ARHGEF2, ARID3A, ARID3B, ARL10, ARL4A, ARL9, ARMC3, ARMH1, ARNT, ARNT2, ARPC1B, ARRB1, ARSG, ARTN, ASAP2, ASB1, ASCC2, ASIC3, ASPA, ASS1, ASXL2, ATAD5, ATF3, ATF7, ATG4D, ATIC, ATM, ATOH8, ATOX1, ATP11A, ATP1A1, ATP1B2, ATP2B4, ATP5F1A, ATP5MC2, ATP6V1C2, ATP8B2, ATRAID, ATXN7L1, AURKA, AVP, AXDND1, AXL, AZGP1, B3GALT4, B3GALT5, B4GALNT2, B4GALNT3, B4GALT6, BACE2, BAG2, BAHCC1, BAIAP3, BANK1, BARHL1, BATF3, BBLN, BCAN, BCAR3, BCAS4, BCAT2, BCL11A, BCL11B, BCL2L14, BCL9, BDNF, BEND6, BEST4, BHMT, BICD1, BIK, BLMH, BLVRA, BMAL1, BMP6, BNIP3, BNIP5, BRPF3, BSCL2, BSG, BST2, BTBD19, BTBD9, BTG2, BTN3A2, BZW1, C11orf91, C12orf75, C17orf75, C1QTNF12, C1QTNF8, C1orf115, C2CD2L, C2CD4A, C2CD4B, C3AR1, C3orf18, C4BPB, C5orf24, CA10, CA12, CA13, CA4, CA9, CAB39, CABCOCO1, CABLES1, CABYR, CACHD1, CACNA1A, CACNA1G, CACNA1H, CACNB4, CACNG4, CACNG6, CACNG8, CADM1, CALCR, CALHM2, CAMK1D, CAMK1G, CAMKK1, CAMLG, CANX, CAPN2, CARD14, CARD6, CASP2, CASP6, CASP8, CASQ1, CASQ2, CASR, CASZ1, CAV1, CAVIN1, CAVIN2, CAVIN3, CBLL1, CBR3, CBX2, CBX4, CBX6, CCDC102A, CCDC134, CCDC146, CCDC149, CCDC33, CCDC6, CCDC62, CCDC69, CCDC74A, CCDC74B, CCDC83, CCDC88A, CCDC88C, CCHCR1, CCL15, CCL2, CCL28, CCN1, CCNB1, CCND1, CCND2, CCND3, CCNE1, CCNE2, CCNI2, CCNJL, CCSAP, CD109, CD14, CD247, CD274, CD276, CD302, CD320, CD38, CD40, CD55, CD63, CD74, CD96, CDA, CDC25B, CDC42EP2, CDC42EP3, CDC42EP5, CDCA7, CDCA7L, CDH10, CDHR5, CDK6, CDKN1B, CDKN1C, CDYL, CELF5, CELSR2, CEMP1, CENPA, CENPN, CENPQ, CENPT, CENPV, CEP112, CEP135, CEP350, CERKL, CERS4, CES4A, CETP, CFAP418, CFAP58, CFAP77, CFAP91, CFHR5, CGAS, CHADL, CHCHD6, CHD1L, CHD3, CHD4, CHD7, CHI3L1, CHID1, CHLSN, CHN2, CHPT1, CHRNA6, CHRNB1, CHRND, CHST11, CHST3, CIITA, CILP2, CIMAP3, CISD3, CKAP4, CKM, CLCC1, CLCN1, CLDN6, CLEC2B, CLHC1, CLIC6, CLIP4, CLMB, CLP1, CLRN2, CLSTN1, CLTC, CMBL, CMIP, CNDP2, CNIH1, CNIH2, CNNM4, CNOT12, CNPY1, CNST, CNTFR, COASY, COL11A2, COL16A1, COL17A1, COL18A1, COL21A1, COL22A1, COL26A1, COL4A1, COL9A2, COLGALT2, COMMD3, COPG2, COPS9, COQ5, CORIN, CORO1A, CORO1B, CORO2B, COTL1, COX19, COXFA4L2, CPAMD8, CPD, CPEB1, CPEB4, CPLX1, CPLX4, CPNE2, CPNE5, CPQ, CPT1A, CPVL, CRABP2, CRACDL, CRACR2A, CRACR2B, CRADD, CRCT1, CREB3L1, CREB3L3, CREB5, CREBZF, CREG2, CRH, CRIP3, CRLF1, CRLF3, CRTAM, CSGALNACT1, CSK, CSNK1E, CSPG4, CSPP1, CSRP2, CST6, CSTA, CTBP2, CTNNB1, CTNND2, CTSA, CTSL, CTTN, CUL1, CUX1, CXCL16, CXCL5, CXCR1, CXXC4, CYB5R4, CYBRD1, CYP11A1, CYP1A1, CYP26B1, CYP27A1, CYP27B1, CYP27C1, CYP2S1, CYP2U1, CYSTM1, CYTH1, CYTH3, CYTH4, CYTIP, CYTL1, D2HGDH, DAB1, DAB2IP, DACT2, DAPL1, DARS1, DBF4B, DBNDD2, DCAKD, DCHS2, DCTN2, DDAH1, DDN, DDX17, DDX43, DDX6, DEGS1, DENND11, DENND1C, DENND2A, DENND2B, DENND2C, DENND3, DENND5A, DENND5B, DEPDC1, DGKA, DGKD, DGLUCY, DHDDS, DHRS13, DHRS3, DHX9, DIPK2A, DIXDC1, DKK1, DLAT, DLGAP1, DLL1, DMC1, DMKN, DMPK, DMRT2, DNA2, DNAH10, DNAH11, DNAH6, DNAJC12, DNAJC22, DNAJC6, DNASE1L2, DNASE2, DNMT3A, DNPEP, DOCK10, DOK7, DPP4, DPPA4, DPY19L1, DPYSL2, DRC12, DRD4, DTD1, DUSP6, DUSP7, DUT, DYNLRB1, DYRK3, DYSF, DZIP1, E2F1, E2F6, EBF3, EBF4, ECE1, EDARADD, EEF1D, EEF1G, EEPD1, EFNA3, EFNA5, EFR3A, EGFR, EGLN2, EHD2, EIF4EBP3, ELAPOR2, ELF5, ELFN1, ELFN2, ELK3, ELL3, ELMOD2, ELN, ELOVL3, ELOVL6, EMC9, EML3, EML6, EMP3, EMX1, EN2, ENC1, ENDOD1, ENPP2, ENPP3, EP400, EPAS1, EPB41L4A, EPDR1, EPHA4, EPN3, EPOP, EPS15, EPS8L1, EPSTI1, ERAP2, ERBB4, EREG, ESPN, ESRRG, ETHE1, ETNK2, ETS1, ETS2, ETV1, ETV2, ETV4, ETV5, ETV6, EVX1, EXOC1, EXOC3L4, EZH2, F2RL2, FABP1, FABP3, FADS1, FADS2, FAM107B, FAM110D, FAM13A, FAM169A, FAM171B, FAM193B, FAM20A, FAM20C, FAM3B, FAM43A, FAM53A, FAM53C, FAM78B, FAM81A, FAM89A, FAM91A1, FANCE, FASTK, FBLN5, FBLN7, FBN1, FBP1, FBRSL1, FBXL16, FBXO2, FBXO27, FBXO31, FBXO4, FBXO43, FBXO47, FBXO5, FCGRT, FCHO1, FCHSD2, FCRLB, FDPS, FERMT1, FES, FFAR3, FFAR4, FGF11, FGF14, FGF18, FGF2, FGFBP3, FGFR1, FGFRL1, FHIP1B, FHIP2A, FHL2, FIGN, FIGNL1, FJX1, FKBP14, FKBP1B, FKBP8, FMO5, FMOD, FN1, FN3KRP, FNBP1L, FNDC11, FNDC3A, FNDC4, FOXA3, FOXH1, FOXI1, FOXJ1, FOXK1, FOXN2, FOXN3, FOXO1, FOXP1, FRAT1, FRMD4A, FRMD5, FRY, FRYL, FSCN2, FST, FUOM, FUZ, FXYD1, FYTTD1, FZD2, FZD5, FZD6, FZD7, FZR1, G0S2, GADD45A, GADD45G, GAL3ST4, GALNT10, GALNT12, GALNT14, GALNT16, GALNT5, GALNT6, GALNT9, GAMT, GANC, GAP43, GAREM1, GAREM2, GARNL3, GBA1, GBP4, GCAT, GCC1, GCH1, GCNT2, GCSAM, GDF11, GDF7, GDNF, GFAP, GFER, GFI1, GFI1B, GGH, GIMAP2, GIMAP7, GIP, GIPC2, GIT1, GJA3, GJC1, GLDC, GLI1, GLI2, GLIPR1, GLIPR1L1, GLRX, GLUL, GMPR, GNA15, GNG11, GNG12, GNG4, GNG7, GNGT1, GNL1, GNS, GON4L, GOSR1, GPATCH4, GPATCH8, GPC1, GPC2, GPER1, GPR161, GPR19, GPR37, GPR62, GPRC5A, GPRC5B, GPRC5C, GPSM2, GPSM3, GPT2, GPX3, GRAMD1A, GRAMD2A, GRB10, GREB1L, GRHL3, GRIA4, GRID1, GRIN2A, GRIN2D, GRK4, GRK5, GRM5, GRM8, GSDME, GSG1, GSTM2, GSX2, GTF2B, GTF2IRD1, GTPBP10, GUCY2D, H1-5, H2AZ2, H2BC11, H3C4, H4C16, H4C4, HAGHL, HAMP, HAPLN3, HAS2, HCN2, HCN4, HCRT, HDAC10, HDAC4, HDAC9, HDLBP, HERC5, HES5, HES6, HEY1, HFE, HFM1, HHAT, HIC1, HIF3A, HIGD1A, HIVEP3, HK1, HK3, HLA-A, HLA-F, HLF, HLTF, HLX, HMGA1, HMGA2, HMGB2, HMGCS2, HMSD, HNRNPA0, HNRNPU, HOMER1, HOXA3, HOXB13, HOXC4, HPCA, HPCAL1, HPGD, HPS1, HPS3, HPS4, HPSE2, HRAS, HRH1, HS3ST3B1, HSD17B1, HSD17B8, HSF4, HSP90AB1, HSPA12A, HSPA1A, HSPA1L, HSPA2, HSPB9, HTR2A, HTRA1, HUS1, HYAL4, HYCC1, ICAM4, ICE1, ICE2, ICMT, IDH2, IDUA, IER5, IFI27L2, IFI30, IFI44L, IFIT1, IFNGR2, IFNLR1, IFRD1, IFT140, IFT172, IFT56, IGF1, IGF1R, IGF2BP3, IGFBP2, IGFBP3, IGFBP4, IGFBP5, IGFBP7, IGFLR1, IGFN1, IGSF22, IHH, IKBKB, IKZF2, IL17RD, IL17RE, IL18, IL1B, IL36R, IL6, IL6R, IL7, ILRUN, IMPA2, IMPDH1, INAFM1, INAVA, INHBA, INHBB, INPP1, INPP4A, INPP4B, INSIG1, IPMK, IQCE, IQUB, IRAG2, IRF2BPL, IRF4, IRF7, ITGA6, ITGA7, ITGBL1, ITPKA, ITPKB, ITPR2, ITPRIPL1, IVNS1ABP, JAK3, JAKMIP2, JCAD, JDP2, JOSD1, JPH2, JTB, KALRN, KANSL3, KAT2B, KAT6B, KAT8, KATNAL2, KAZALD1, KCNAB1, KCNAB2, KCNAB3, KCNE3, KCNG1, KCNH2, KCNH6, KCNIP1, KCNIP2, KCNJ1, KCNJ2, KCNJ5, KCNK15, KCNK4, KCNQ1, KCNQ4, KCNQ5, KCNS3, KCNT2, KCTD1, KCTD12, KCTD14, KDM2A, KDM2B, KDM3B, KEAP1, KHDRBS3, KIAA1217, KIAA1549, KIAA1614, KIF13A, KIF17, KIF21B, KIF3C, KIF5C, KIF7, KIFC2, KIRREL3, KISS1, KISS1R, KLC2, KLF12, KLF13, KLF15, KLF16, KLHL23, KLHL29, KLHL5, KMT2A, KMT2E, KNDC1, KREMEN1, KRI1, KRT17, KRT19, KRT222, KRT7, KTN1, LAMA5, LAMB1, LAMP3, LAMP5, LAMTOR4, LANCL2, LAPTM4B, LARGE2, LARP1, LASP1, LDB1, LDLRAD3, LEKR1, LEPROT, LFNG, LGALS1, LGALS9C, LGI2, LGR6, LHFPL2, LHFPL6, LHX9, LIMD2, LIME1, LIMK2, LIN7B, LIN9, LIPG, LIX1, LIX1L, LMAN2L, LMO2, LMO7, LMOD1, LMTK1, LMTK3, LMX1B, LOX, LPAR6, LRATD1, LRCH1, LRCH3, LRP1, LRP1B, LRP5, LRP8, LRRC14, LRRC14B, LRRC24, LRRC34, LRRC73, LRRC8A, LRRC8B, LRRC8C, LRRCC1, LRRFIP1, LRRK1, LSR, LTB4R2, LTBP1, LTBP3, LTBP4, LTK, LY6E, LY75, LYL1, LYN, LYNX1, LYPD5, LYPD6, LYRM1, LYRM9, LYSMD4, MACROD1, MAD1L1, MAFK, MAL2, MAML2, MAML3, MAP10, MAP1B, MAP1LC3A, MAP1LC3B2, MAP1LC3C, MAP2, MAP4K4, MAPK10, MAPK12, MAPK15, MAPK8IP1, MAPKAPK2, MARCKSL1, MARVELD1, MAST4, MAT1A, MAT2B, MAZ, MB21D2, MBD6, MBLAC1, MBNL1, MBOAT2, MBTPS1, MCC, MCF2L2, MCFD2, MCL1, MCM10, MDFI, MDFIC, MDK, MEAK7, MECOM, MED13L, MED26, MEF2C, MEF2D, MEOX2, MERTK, MESD, MESP2, MEST, MET, METAP1, METAP1D, METRNL, METTL25B, MEX3A, MFSD1, MFSD2A, MFSD2B, MGAT1, MGAT5B, MGMT, MGP, MGRN1, MICALL2, MIER1, MINDY1, MKLN1, MKS1, MLLT10, MLLT11, MLLT6, MLXIP, MMD, MMP23B, MMP24, MN1, MND1, MNT, MOCOS, MOGAT3, MOSMO, MPG, MPP2, MPZ, MRC2, MREG, MRGPRF, MRO, MROH6, MRPL19, MRPL38, MRPL55, MRPS25, MRTFA, MSRB1, MSRB2, MT1G, MT1M, MT2A, MTARC1, MTERF2, MTERF3, MTSS1, MTUS1, MUC21, MUC4, MUC5B, MUC6, MUCL3, MUTYH, MVB12A, MX2, MXD3, MYADM, MYBPC1, MYBPC2, MYCBPAP, MYH10, MYH14, MYLK, MYO1D, MYO1E, MYO5A, MYO5B, MYO9B, MYOZ2, MYOZ3, MYPN, N4BP2, N4BP3, NAA60, NAALAD2, NABP1, NACA, NADSYN1, NAGS, NANOS1, NAT1, NAV2, NAV3, NAXE, NBEA, NBL1, NBR1, NCKAP5, NCMAP, NDE1, NDFIP1, NDRG1, NDRG2, NDRG4, NDST3, NDUFS7, NECAB3, NEDD1, NEDD9, NEIL1, NEMF, NES, NEURL1B, NEURL3, NF1, NFATC1, NFATC2, NFATC4, NFE2L3, NFIA, NFIC, NFIX, NIBAN1, NIBAN3, NINJ2, NINL, NIPAL2, NIPAL4, NIT2, NKX3-1, NLGN1, NLN, NMB, NME3, NME4, NOD2, NOL4L, NOS1AP, NOSTRIN, NOTCH4, NOVA1, NOXO1, NPB, NPBWR1, NPEPL1, NPEPPS, NPHP4, NPHS1, NPTN, NQO1, NR1D2, NR3C1, NR5A2, NRCAM, NRG1, NRG4, NRGN, NRIP2, NRM, NRP2, NRSN1, NRTN, NSD1, NSFL1C, NSUN7, NT5C3A, NT5E, NTNG2, NTRK1, NUDT17, NUDT4, NUDT6, NUMA1, NUMBL, NXN, NXPH4, NYAP1, NYNRIN, OAF, OAS2, OASL, OAT, OAZ1, OBSCN, OBSL1, OCA2, ODAD4, OGDH, OLFM2, OLFML2B, ONECUT1, OPN3, OR9Q1, ORAI2, OSBPL3, OSBPL5, OSR2, OTUB1, OTULINL, OTX1, OVOL2, P2RX7, P2RY13, PABPC1, PACRG, PACS1, PACSIN3, PAIP2, PALD1, PALM2AKAP2, PAM, PANX2, PAPOLA, PAQR3, PAQR4, PAQR6, PAQR9, PARD3, PARP1, PARP14, PARP4, PARVA, PARVB, PAX8, PAX9, PBXIP1, PCBP1, PCDHGA2, PCDHGA4, PCK1, PCMTD2, PCOLCE, PCOLCE2, PCYT2, PDE4C, PDE4DIP, PDGFA, PDGFC, PDGFRA, PDIA6, PDK4, PDLIM3, PDX1, PDZD2, PEAK3, PEAR1, PER1, PFDN5, PFKFB3, PFKP, PGAP1, PGAP6, PGGHG, PHACTR1, PHF10, PHF11, PHF12, PHOSPHO1, PHTF1, PIGS, PIGV, PIK3CD, PIK3CG, PIK3R1, PINK1, PIP5KL1, PIPOX, PITPNM3, PITX1, PITX3, PKDCC, PKIB, PKM, PKN1, PKN3, PKNOX2, PKP1, PLA2R1, PLAAT1, PLAAT3, PLAAT4, PLAC8, PLAGL1, PLAU, PLAUR, PLBD1, PLD1, PLD5, PLD6, PLEC, PLEK2, PLEKHA6, PLEKHB1, PLEKHF1, PLEKHG1, PLEKHG2, PLEKHG5, PLEKHH2, PLEKHH3, PLEKHM3, PLEKHO1, PLEKHO2, PLET1, PLOD1, PLOD2, PLSCR2, PLXDC1, PLXNA4, PMF1, PMP22, PNKD, PNMT, PODNL1, PODXL, POLR2D, POLRMT, PON1, PON3, POU2F2, POU2F3, POU6F2, PPAN-P2RY11, PPARA, PPARGC1B, PPFIA3, PPFIBP2, PPIB, PPM1H, PPP1R13L, PPP1R15B, PPP1R16A, PPP1R18, PPP1R36, PPP1R3G, PPP4R4, PPT2, PPTC7, PRAC2, PRAME, PRAP1, PRDM11, PRDM16, PRDX3, PRDX6, PRICKLE2, PRIM2, PRKAB2, PRKACA, PRKAR1B, PRKRA, PROCR, PROSER1, PRPSAP2, PRR15, PRR5, PRR7, PRRC2C, PRRX1, PRSS27, PRSS33, PRUNE2, PSEN2, PSMC4, PSMG1, PSMG3, PTGDR2, PTGER1, PTGER4, PTH1R, PTHLH, PTMA, PTP4A2, PTPRC, PTPRU, PTTG1, PTTG1IP, PTX3, PUSL1, PXDC1, PXT1, PXYLP1, PYCARD, PYCR2, PYGL, PYY, QPCT, QTRT1, RAB12, RAB34, RAB37, RAB8B, RABGAP1L, RAD51AP2, RAI1, RALGDS, RAMP1, RANBP3L, RAP1GAP, RAPGEF4, RAPGEFL1, RARA, RARG, RARRES2, RASA3, RASAL1, RASAL2, RASGEF1A, RASGRP2, RASIP1, RASL10B, RASL12, RASSF1, RASSF4, RASSF5, RBBP8, RBFOX2, RBM15B, RBM27, RBM38, RBM43, RBMS1, RBP1, RBP4, RBP7, REST, RETREG1, RFC4, RFC5, RFFL, RFX2, RFX4, RFX7, RFX8, RFXAP, RGL3, RGS14, RGS16, RHBDF2, RHBDL1, RHBG, RHCG, RHEB, RHOQ, RIIAD1, RILPL1, RIMKLB, RINL, RINT1, RIPK4, RIPOR1, RNF114, RNF125, RNF135, RNF144B, RNF152, RNF182, RNF2, RNF208, RNF220, RNF39, RNF8, RPGRIP1, RPLP1, RPS15, RPS18, RRAS, RRBP1, RREB1, RRM2, RRP15, RSPH9, RTN2, RTN3, RTN4RL2, RUBCN, RUNDC1, RUNX1T1, RUSC1, S100A13, S100A9, S100P, S100Z, S1PR1, S1PR2, S1PR5, SACK1A, SACK1D, SALL1, SAMD13, SAMD9L, SAMHD1, SARDH, SARM1, SBF2, SCARA3, SCCPDH, SCD, SCD5, SCGB2A1, SCIN, SCLT1, SCN3A, SCOC, SCPEP1, SCRT2, SDC1, SDCBP, SDE2, SDHAF3, SDS, SEBOX, SEC14L1, SECTM1, SEL1L3, SELENBP1, SELL, SELPLG, SEMA3A, SEMA3B, SEMA3C, SEMA4A, SEMA4B, SEMA4F, SEMA5B, SEMA6C, SEMA7A, SEPHS2, SERPINB5, SERPINB6, SERPINB9, SERPINE1, SERPINE2, SERPINF1, SERTAD2, SETBP1, SEZ6L2, SF3B3, SFI1, SFN, SFT2D2, SFXN1, SFXN5, SGCB, SGCE, SGIP1, SGK1, SGK3, SGMS1, SGO1, SH2B2, SH2D2A, SH3BP2, SH3GLB1, SH3PXD2A, SH3RF2, SHANK2, SHF, SHH, SHISAL2A, SHROOM3, SHTN1, SIDT1, SIGIRR, SIK1, SIK2, SIK3, SIL1, SIPA1, SIRAL2, SIX2, SKAP1, SKAP2, SKI, SKIDA1, SKP1, SLAMF7, SLC11A1, SLC11A2, SLC12A4, SLC12A7, SLC12A9, SLC15A1, SLC15A3, SLC16A1, SLC16A10, SLC16A11, SLC16A3, SLC16A9, SLC17A9, SLC1A3, SLC1A4, SLC1A5, SLC20A1, SLC22A10, SLC22A23, SLC22A3, SLC22A8, SLC23A2, SLC25A17, SLC25A3, SLC25A35, SLC25A37, SLC25A39, SLC26A4, SLC26A6, SLC26A7, SLC27A1, SLC27A2, SLC2A9, SLC30A1, SLC30A10, SLC30A4, SLC35A5, SLC35D1, SLC35E3, SLC35E4, SLC35F3, SLC38A10, SLC38A2, SLC38A3, SLC38A4, SLC39A11, SLC39A8, SLC45A4, SLC46A3, SLC49A3, SLC50A1, SLC5A11, SLC67A2, SLC6A1, SLC6A16, SLC7A5, SLC7A8, SLC7A9, SLC9A3, SLCO2A1, SLCO3A1, SLCO4A1, SLCO4C1, SLFN11, SLITRK5, SLURP1, SMAD5, SMAD7, SMARCD2, SMARCD3, SMCHD1, SMCO4, SMCP, SMIM11, SMIM14, SMOC1, SMOX, SMTNL2, SMURF1, SMYD5, SNAPC2, SNAPC3, SNCG, SNN, SNRPE, SNTA1, SNX18, SNX2, SNX21, SNX22, SNX9, SOAT1, SOCS2, SOCS5, SORBS2, SORBS3, SOST, SOWAHB, SOX13, SP5, SP6, SP8, SP9, SPACA6, SPAG17, SPAG4, SPAG5, SPAG8, SPATA32, SPATS2, SPG21, SPIB, SPICE1, SPRED2, SPRED3, SPRTN, SPRY4, SPTBN1, SPTBN4, SQLE, SQSTM1, SRC, SRCAP, SRCIN1, SREBF1, SRGAP1, SRI, SRRM3, SRSF3, SRSF7, SRXN1, SSBP3, SSBP4, SSC4D, SSH1, SSPN, ST3GAL3, ST3GAL4, ST3GAL6, ST6GAL2, ST6GALNAC3, STAC, STAMBPL1, STAT3, STAT4, STAT5B, STAU2, STEAP2, STEAP4, STING1, STK11, STK32C, STMN1, STMN2, STMN3, STRIP2, STUB1, STUM, STX16, STX6, STXBP6, SUB1, SULF1, SULT1B1, SULT2B1, SUN1, SUN2, SUN3, SUPT16H, SUSD3, SWAP70, SYNGAP1, SYNGR2, SYNGR3, SYNJ2, SYNM, SYNPO, SYNPO2, SYNRG, SYPL1, SYS1, SYT11, SYT5, SYT9, SZRD1, TAF4, TAGAP, TAGLN, TANC1, TANK, TAOK3, TAPBP, TAS1R3, TASOR2, TBC1D1, TBC1D14, TBC1D15, TBC1D16, TBC1D23, TBC1D31, TBC1D8, TBC1D9, TBC1D9B, TBKBP1, TBL1XR1, TBR1, TBX1, TBX6, TCEA1, TCF19, TCF21, TCF7, TCF7L2, TDRD5, TEAD1, TENM2, TENT4B, TENT5A, TEP1, TET1, TET2, TFAP2A, TFAP4, TFCP2L1, TFR2, TGFB1, TGFB1I1, TGFBR3, TGIF1, THBD, THRA, THSD1, THYN1, TICRR, TIMP2, TIMP4, TIPE2, TIPE3, TIRAP, TJAP1, TK1, TK2, TLE3, TLE6, TLN1, TLNRD1, TLR2, TM4SF20, TM6SF2, TM7SF2, TMA16, TMC4, TMC8, TMCC2, TMCC3, TMED7-TICAM2, TMEFF1, TMEM100, TMEM106A, TMEM114, TMEM120B, TMEM130, TMEM131, TMEM131L, TMEM132B, TMEM140, TMEM144, TMEM154, TMEM163, TMEM168, TMEM170B, TMEM171, TMEM177, TMEM190, TMEM209, TMEM216, TMEM240, TMEM243, TMEM259, TMEM263, TMEM38A, TMEM39B, TMEM45A, TMEM63A, TMEM63C, TMEM71, TMEM97, TMEM98, TMPRSS2, TNFRSF10C, TNFRSF19, TNFRSF6B, TNFSF13, TNFSF13B, TNIK, TNIP2, TNK2, TNNT3, TNRC18, TNS3, TNXB, TOM1L1, TOMM40L, TOX, TOX3, TP53I11, TP53RK, TPK1, TPM4, TPPP, TRA2B, TRABD2A, TRAF5, TRAF6, TRAM2, TRANK1, TRAPPC9, TRERF1, TREX1, TRIM13, TRIM22, TRIM29, TRIM31, TRIM38, TRIM45, TRIM54, TRIM65, TRIM72, TRIM9, TRIP10, TRIP6, TRNAU1AP, TRNP1, TRPC4AP, TRPS1, TRPV5, TSGA13, TSHZ2, TSKU, TSPAN13, TSPAN4, TSPAN5, TSPOAP1, TSSK3, TTBK1, TTC13, TTC4, TTK, TTLL9, TTYH2, TUB, TUBB2B, TUBB6, TULP1, TUT7, TXNDC5, TXNIP, TYMP, U2AF1, UAP1, UBE2E2, UBE2N, UBE2Q2, UBE2W, UBTF, UBXN2A, UCK1, UCKL1, UFSP1, UGP2, UHRF1, UNC5A, UNC5B, UNC5CL, UNC93B1, UNK, UNKL, UPF3A, UPK1A, UPP1, UQCC2, URGCP, USP2, USP21, USP4, USP5, USP6NL, UTP25, VAMP2, VAMP5, VCAN, VDAC3, VEPH1, VGF, VHL, VIM, VIPR2, VMP1, VOPP1, VPS13C, VPS37B, VPS9D1, VSIG8, VSX1, VTI1A, VWA1, VWA3B, VWA7, VWCE, VWDE, WASHC4, WDR70, WDR72, WDR86, WEE1, WFDC10A, WFIKKN1, WIPF1, WNK1, WNT10A, WNT2, WNT2B, WNT3, WNT4, WTIP, XAF1, XBP1, XKR5, XKR6, XPNPEP1, XPO1, XRN1, XXYLT1, YBX2, YIF1B, YPEL1, YPEL3, ZBTB16, ZBTB18, ZBTB22, ZBTB38, ZC2HC1A, ZC3H12D, ZC3H4, ZC3HAV1, ZC3HC1, ZCCHC14, ZDHHC1, ZEB2, ZFAT, ZFHX4, ZFP41, ZFP57, ZFP64, ZFP90, ZMYND15, ZMYND8, ZNF124, ZNF217, ZNF24, ZNF25, ZNF296, ZNF32, ZNF365, ZNF385A, ZNF398, ZNF440, ZNF446, ZNF532, ZNF551, ZNF608, ZNF697, ZNF704, ZNF709, ZNF768, ZNF792, ZNF853, ZNRF2, ZP3, ZSCAN26, ZSWIM2, ZYG11B
